Source: Rummagene, which extracts columns of genes from supplementary tables. Genes are given as human symbols even where the study used another organism, and not in the table's order.

Genes (15): TSBP1, CCDC68, BTNL2, PCDH7, NOTCH1, GSDMB, STAT4, IL12A, IL12RB2, ARL14, NALF1, CTLA4, SLC52A3, IKZF3, TRPC3
Column: v1.xml-Table_1-Gene

Paper: PMC2857316
